Paper: PMC4855345
Gene lists read by software from the paper's tables and supplementary files (Rummagene). Names were converted to human gene symbols, whatever the organism studied; row order is not kept.

Column: 12891_2016_1058_MOESM1_ESM.docx-2-Gene
Genes (16): DYSF, CAPN3, SGCA, LARGE1, LMNA, SYNE2, SGCB, SGCD, SGCG, AMELY, MYH7, AMELX, FHL1, EMD, LAMA2, FKRP

Column: 12891_2016_1058_MOESM1_ESM.docx-3-Gene
Genes (5): DYSF, SGCA, FKRP, SGCB, CAPN3
